Paper: PMC12808795
Gene lists read by software from the paper's tables and supplementary files (Rummagene). Names were converted to human gene symbols, whatever the organism studied; row order is not kept.

Column: 41467_2025_67255_MOESM3_ESM.xlsx-Supplementary_Data_2-Unnamed_1
Genes (13): CIITA, HBB, ATP7B, ALB, VEGFA, RNF112, APOA1, NOLC1, F9, B2M, PAH, HFE, CFTR
